Source: Rummagene, which extracts columns of genes from supplementary tables. Genes are given as human symbols even where the study used another organism, and not in the table's order.

Genes (19): NOD1, NLRP12, TLR9, TLR7, DHX58, NLRP1, TLR5, NLRP6, TLR3, TLR6, TLR1, IFIH1, NLRC4, TLR4, NLRP3, NLRC3, NOD2, RIGI, TLR2
Column: 41392_2024_Article_1765.nxml-Table_1-Pathways

Genes (10): TLR9, TLR3, TLR7, NOD2, TLR4, TLR8, NLRP3, TLR5, RIGI, STING1
Column: 41392_2024_Article_1765.nxml-Table_2-Targets

Genes (7): RIGI, TLR8, TLR9, TLR7, TLR3, STING1, TLR4
Column: 41392_2024_Article_1765.nxml-Table_3-Targets

Paper: PMC10961329
